Paper: PMC3940066
Source: Rummagene, which extracts columns of genes from supplementary tables. Genes are given as human symbols even where the study used another organism, and not in the table's order.

Column: v1.xml-Table_2-Gene
Genes (7): KCNQ1, RYR2, SCN5A, KCNE2, CAV3, GPD1L, KCNH2
